Gene lists read by software from the paper's tables and supplementary files (Rummagene). Names were converted to human gene symbols, whatever the organism studied; row order is not kept.

Genes (12): ANXA5 CFL1 EGF GNA12 GNA14 GNG4 HRAS OLA1 PPIA PRKCD SPP2 TUBA4A
Column: 12575_2022_185_MOESM10_ESM.docx-1-Gene
Caption: (PRGs) in total associated with platelet biological functions were extracted and listed in Table S**1**  Additional file 10: Table S1. 300 Platelet-related genes. Table S2. Primer sequences of genes in the risk signature. Table S3. 12 PRGs extracted via Lasso regression analysis

Paper: PMC9719151
